Paper: PMC12113846
Source: Rummagene, which extracts columns of genes from supplementary tables. Genes are given as human symbols even where the study used another organism, and not in the table's order.

Column: nutrients-17-01712.nxml-Table_2-Gene
Genes (20): FAAH, INSL5, TAS1R1, SLC2A4, CNR1, SREBF1, GNAT3, DPP4, FUT1, FTO, SLC2A2, MC4R, GHSR, PCSK1, TAS1R2, GIPR, FGF21, SLC5A1, GIP, GHRL

Column: nutrients-17-01712.nxml-Table_3-Gene
Genes (21): TAS1R1, GHRL, SLC2A2, GIPR, FTO, DPP4, SLC5A1, SREBF1, FGF21, GNAT3, GIP, FAAH, PCSK1, MC4R, TAS1R2, FUT1, SLC2A4, GHSR, INSL5, CNR1, PYY
